Paper: PMC10870497
Source: Rummagene, which extracts columns of genes from supplementary tables. Genes are given as human symbols even where the study used another organism, and not in the table's order.

Column: 13046_2024_2976_MOESM6_ESM.pdf-0-Gene
Genes (10): TMEM87A, GRIN2C, OLFML2A, PTTG1IP, NAT9, FCGBP, ZNF146, CARD9, ZFYVE28, RGS9

Column: 13046_2024_2976_MOESM9_ESM.pdf-0-Gene
Genes (32): H3C2, PNLDC1, CYP24A1, SLFNL1, SAA4, PTGDS, UBAP1L, FREY1, DRD4, AKAP5, CHGB, FOXL2NB, GRIN2C, PLAC8L1, SPACDR, INO80B, LTC4S, SLC49A3, SERPINA3, H2BC14, SBSN, LEAP2, COX16, CARD9, RNF148, MEIOSIN, TERT, ABCA12, ZNF577, ADAM8, ZGLP1, CCDC106

Column: 13046_2024_2976_MOESM9_ESM.pdf-1-SNORD36A
Genes (36): NPW, DOK3, C8orf76, PYGM, TMEM86B, EAF2, TAF10, KRTAP3-1, TNNI2, GNB3, TAF1A, AGER, ANKRD13B, ZNF586, GAL3ST4, YJEFN3, FCGBP, MYH3, RBBP8NL, LAT, CNFN, ERVMER34-1, CKMT1B, FKBP11, IRF2, TMEM145, HSPE1, MSX1, MAPK15, CTRL, FERMT3, AMH, MAMDC4, QTRT1, SLC27A5, AOC2

Column: 13046_2024_2976_MOESM9_ESM.pdf-2-ADM5
Genes (43): OBSL1, PADI3, RPIA, NPR2, NPM3, SRM, DOC2A, ASRGL1, MRNIP, ZNF202, CENPV, ANKLE1, FANK1, PTGES, KAT2A, COL7A1, MCTS2, HSD11B2, BRSK2, KCND1, POLR3K, LIAS, SNRPE, USP21, TARBP1, PABPC1L, PIDD1, GRAMD2A, RAB26, ATP5MC1, NME1, NOP16, CHORDC1, MRM1, NUDT3, SLC30A3, CARMIL2, ATAD3B, APOO, HAUS7, VCF2, DUSP2, CEBPD

Column: 13046_2024_2976_MOESM9_ESM.pdf-3-TMEM97
Genes (44): RSRP1, TMEM216, NOL12, TMA7, ENGASE, NCBP2AS2, SERPINH1, ITPKA, BRIX1, GAL, TRMU, MRPS6, OMA1, NOP2, DNAJB1, MYC, RRP8, EBPL, GALNT14, SNRPD1, PIF1, ATP5F1D, SLC5A6, TRMT1, NOP56, MTARC1, KYAT1, ADAT3, HEXD, ZMYND19, NDUFS5, RELL2, LUC7L, C19orf44, NAA16, NENF, THYN1, SLC25A33, NSDHL, BCCIP, SSU72, TCOF1, MANEAL, MTERF3

Column: 13046_2024_2976_MOESM9_ESM.pdf-4-APOBEC3F
Genes (45): CDK10, PRDM15, POLR1C, MRPL11, NDUFA3, BANP, SIX5, RRS1, INTS9, TRIB1, RBMXL1, NEURL4, TRAP1, EXOSC3, TEFM, SRSF7, SLIRP, DPH2, DDX11, NXF1, WDR3, WASHC1, EED, POLR1G, KHDC4, TXNL4A, MRM3, TBC1D30, LYAR, NAT9, UQCR10, GPATCH4, LRP3, STIP1, EXOSC8, UTP14A, BCS1L, CHEK2, ESF1, NOL11, RBM14, PFAS, TMEM39A, CPNE7, KCNC4

Column: 13046_2024_2976_MOESM9_ESM.pdf-5-MRPL57
Genes (44): PINX1, CNOT4, NGDN, EIF3I, RABEPK, EMC9, PGAM5, PSMG1, MND1, ZC3HC1, LUC7L3, TIMM21, DESI1, PRPF38A, SNRPD2, KCNQ2, TONSL, CCDC86, INTS3, TRPM2, PNN, PTRH2, CTU2, LDHB, GNG5, WRAP73, EIF4A2, RAD51C, CCNE1, TBCCD1, FXN, HIBCH, DDX31, DHX37, CLK2, MAT2A, FDFT1, WDR74, PRPF38B, SNU13, HMGCS1, ORC5, IGFBP2, PRCC

Column: 13046_2024_2976_MOESM9_ESM.pdf-6-NDUFA2
Genes (45): NDUFAF4, NOL6, C1QBP, SPG21, DNAJC7, SMO, DNAAF2, PA2G4, UQCR11, TIMM44, DNAJA4, NDUFAF2, TOMM40, ACAT2, GLRX5, THOP1, IPO4, SAMD1, SRRT, STX10, CCT8, CIAO3, CCDC137, FDXR, JTB, ODC1, PLPBP, ALG6, MICALL2, WDR75, CACYBP, NOP58, TOMM5, MALSU1, IMP4, PGP, PARP2, DHCR7, ALKBH1, JMJD6, GNL3, ZNF146, CEBPZ, LYRM1, RIOK2

Column: 13046_2024_2976_MOESM9_ESM.pdf-7-TUFM
Genes (45): MRPL18, GMNN, ABCA7, B4GALNT4, NT5C3B, KRI1, L3MBTL2, CAD, NIFK, PPRC1, SPINDOC, NOP14, ADAM19, SFT2D1, RECQL4, POLR3H, DHX30, NOL10, CXXC1, CCT7, YBX1, ING5, PRMT7, RRP9, PUM3, SPOUT1, FEN1, COPS5, LRWD1, NAT10, EIF3L, UTP11, DPH7, LIF, PDCD11, CDC6, STOML2, EYA3, ONECUT3, UCK2, MRPS25, SBK1, EIF5B, SSB, HDDC2

Column: 13046_2024_2976_MOESM9_ESM.pdf-8-SRSF1
Genes (46): IDI1, KARS1, HSP90AB1, DNAAF5, ATG4B, CWC27, PDCD2, NUDC, PTDSS2, EIF3E, ELAVL1, EIF3M, MRPS27, AUP1, TCP1, SLC26A6, HSPA4, CCT4, NUDT9, BOD1, CHAF1B, ALDH1B1, RUVBL1, MRPS22, YBX3, AEN, PCID2, PPT1, PRPF3, BUD13, HSPA8, SF3B3, MRRF, FASN, CCAR2, NOC2L, PIM3, RAE1, QTRT2, QSOX2, ZC3H15, ACIN1, RRP12, RPAP1, SUPV3L1, GGCX

Column: 13046_2024_2976_MOESM9_ESM.pdf-9-POLR3D
Genes (23): DNAJC11, ZDHHC6, GTPBP4, DNAJA3, HSPA9, NCS1, NUP62, SNX5, FARSB, CHTOP, SDHD, PALD1, NUDT5, USP19, CCT6A, LEO1, CCT5, ENTR1, CCT2, SRSF3, LSG1, DUSP5, HNRNPH3

Column: 13046_2024_2976_MOESM9_ESM.pdf-10-Gene
Genes (19): TRAM2, MEF2D, HERPUD2, CARMIL1, BCL2L13, DHX32, IDS, CAPN5, ALAD, ITM2B, KIAA0513, MYORG, MIDEAS, KCTD10, OXSR1, RGS3, UNKL, TK2, ZRANB1

Column: 13046_2024_2976_MOESM9_ESM.pdf-11-MYO1D
Genes (45): SFXN3, SNX33, SRD5A3, VGLL4, MYO18A, TMEM87A, FAM3C, MARCHF8, HERC3, RIPK4, SCN5A, CXorf38, REEP1, ZNF185, MACF1, NIPAL3, RNF185, KCTD9, PDK1, SMARCA1, SLC66A3, SLC67A2, USP43, SERINC3, SLC35A5, RASA3, TAP2, PPP2R3C, SWAP70, SLC1A1, ALDH3B1, MXRA7, SMAD7, SLC20A2, DPYSL2, PLEKHA2, RIGI, FAABTP, NCEH1, CAST, SPTBN1, GRAMD2B, SHTN1, STK17A, SLC9D1

Column: 13046_2024_2976_MOESM9_ESM.pdf-12-ABHD2
Genes (45): MFSD6, L1CAM, BACE1, APH1B, DTWD2, CCNG2, PTP4A3, GNAZ, ZFYVE1, DNAJB5, HBP1, LIMA1, RELL1, ATF1, MTMR10, PAPSS2, LAMB1, SELENOP, OLFML2A, CCDC82, B2M, TPPP, CCDC69, CYS1, CAV2, NDRG1, ZNF362, PROS1, UBXN2A, PREX1, RAB11FIP5, B3GNT7, ZMYM5, KLF10, SLC24A1, DNAJC22, ITGA3, PRKCA, BBS4, ALS2, STYK1, TMEM87B, ITGB1, FAM110C, DTX3L

Column: 13046_2024_2976_MOESM9_ESM.pdf-13-KNDC1
Genes (46): CA13, TC2N, PTPN21, RPS6KA2, SYNPO, ERMAP, NAT1, RASSF4, LMO7, DUSP10, XPA, SLC6A6, DOK7, RAPGEF2, CYP4V2, KIF13B, GSKIP, SLC26A2, PARP9, SUSD1, LZTS1, YPEL5, RASSF2, KIF3C, BCAP29, ARL6IP5, ATL3, MCAM, GGACT, GPR155, LAMP2, GPR39, RASSF5, SCAPER, IFT38, ZNF365, SLC25A16, SP110, CLCN4, PPP1R3B, PLEKHF2, PI4K2B, PNPLA8, TESK2, PCDHGA10, GAB2

Column: 13046_2024_2976_MOESM9_ESM.pdf-14-NUDT12
Genes (46): CLIP4, KAT2B, PTPRN2, IL17RD, ARL4C, BORCS7, F3, SMPDL3A, ZNF516, CFAP251, SMIM14, ANTXR2, TANC2, ELL2, ENPP5, PTCH1, PCMTD1, SLC35E3, TP53INP1, CPEB4, SLC41A2, NEK7, MRC2, KLF12, MYOM3, CTSO, MYT1, ASAP2, GPR37, ALCAM, CDC42EP3, CD24, PSD4, CREBRF, SMARCA2, GPR162, PTTG1IP, ST6GALNAC2, SOWAHB, KIAA1217, GLIPR1, ACBD5, LPCAT2, IL15, STX11, KRCC1

Column: 13046_2024_2976_MOESM9_ESM.pdf-15-ACVRL1
Genes (45): IRS2, SYNE3, RUNX2, CCDC68, MMP28, GRIK2, TCAF2, WDR72, CLCN1, ARHGEF37, PNMA2, GPRIN2, PPM1K, PIP4P2, SERPING1, EVI2B, ZFYVE28, CD274, NATD1, PAG1, TIAM2, KCNIP3, ST6GALNAC5, CYP4F3, RBM43, TENM3, CSF1R, MICAL2, FSCN2, TLCD4, WASL, SLC4A8, GOLGA8N, LIMCH1, ABCA3, ENC1, CCNJL, CYP4F11, MAML3, BHLHE41, FZD7, MMRN2, MLLT3, REEP2, PAQR8

Column: 13046_2024_2976_MOESM10_ESM.pdf-0-Gene
Genes (40): PLA2G4E, LRRC55, ASB2, LTA, IL17C, PAEP, GRHL3, PIK3R6, LEAP2, CIROZ, KYNU, S100A9, PI3, SAA1, COXFA4L3, SELENBP1, BDKRB1, SAA2, KRT23, CIITA, SNCAIP, SPRR2D, ZNF763, CD74, ADGRG3, LTB, FOXL2NB, CFTR, IL1B, GNRH2, IL22RA2, CSF3, S100P, SPRR2A, ADGRF1, CYP24A1, GP6, PABPN1L, PILRA, MEFV

Column: 13046_2024_2976_MOESM10_ESM.pdf-1-CYP3A5
Genes (35): SPATA6L, TWIST2, LY6D, IL32, SMIM22, CCL28, SOD2, ALDH1A3, KLRC2, CFB, SEMA4A, GBP2, CXCL8, CARD9, C2, LYZ, VNN1, FAXDC2, NCF4, SLC16A6, GPM6B, CPAMD8, TNFSF14, C5, NTRK1, ANKRD31, NFKBIZ, SBSN, KLRC3, OTUD7A, TMPRSS13, ZC3H12A, ABCA12, LRG1, C2orf66

Column: 13046_2024_2976_MOESM10_ESM.pdf-2-ROCK1P1
Genes (37): ADGRV1, KRTAP3-1, YJEFN3, GNB3, PLIN4, TNFAIP6, NPIPB15, AGER, CEACAM19, DNAH17, BASP1, NOD2, SCARF1, ATAD3C, AKAP5, TFPI, CASP10, ACRBP, NAPSA, RASD1, MAP3K8, GDF15, PLPP3, GSTM2, FCGBP, GSAP, UBAP1L, SAT1, TEX14, ADAM8, ZNF577, GRIN2C, ZGLP1, EHF, C10orf62, GPR35, TNFAIP2

Column: 13046_2024_2976_MOESM10_ESM.pdf-3-MST1P2
Genes (36): NAA16, CSAD, BBLN, GDPD3, SLC43A2, NFATC4, MYH3, NR4A2, TNFAIP3, SLC12A2, SEMA6A, MAPK15, OGDHL, SPIN2B, OVGP1, RAPGEFL1, ZDHHC11, RHBDL1, QTRT1, RNF207, APOO, DUSP16, RRAD, CSTB, ZC3H12C, TMEM145, TMEM132A, IFNGR1, RELL2, DDN, SCO2, CFAP53, NLGN3, SLC11A2, ZNF692, LTB4R

Column: 13046_2024_2976_MOESM10_ESM.pdf-4-RSRP1
Genes (37): VDR, RBMXL1, ZNF239, EREG, DNHD1, TFRC, BBC3, LYN, AMH, TRPV1, PRDM15, KANSL1L, SCNN1D, PPARGC1B, ARV1, CLDN15, AIFM3, PABPC1L, NPR2, ASNS, TARBP1, NFIA, ATP6V1C2, TRMT11, TRAF1, COL7A1, SEC31B, CKMT1B, DUSP2, ADGRE2, IGSF9, KLHL17, FAM227A, CXCL16, AREG, WHR1, RIT1

Column: 13046_2024_2976_MOESM10_ESM.pdf-5-FOXD4
Genes (38): POLR1B, DNAH14, CARMIL2, SLC4A11, KLHL15, RPL11, DRAM1, FDXACB1, MRNIP, LDHB, MTRR, OR51B5, RILPL2, PIDD1, CLK4, KCNK5, ZNF276, RPIA, ZNF202, ABITRAM, HOXC9, FKBP14, WDR3, CPNE7, SYS1, USP21, GOLGA8B, SLC18B1, CYP27B1, MYC, LIAS, SLCO4A1, NFKB2, LYRM1, ATP5MC1, AHI1, SLC25A37, RNPC3

Column: 13046_2024_2976_MOESM10_ESM.pdf-6-ESF1
Genes (42): BTG2, CLK2, NAT9, PLXNB1, TMEM39A, PUS1, NALF2, NOP16, PCCA, PUS3, KPTN, CCDC57, PRPF38B, HEXD, ALKBH1, DNAAF2, SNAPC4, TJP3, DHX34, PDE7A, TBPL1, WRAP73, KAT2A, EBPL, RPS25, APOBEC3F, SKIC2, PSTPIP2, PHF14, TXNL4B, NFKB1, RPAIN, DNAJC2, DCUN1D3, DFFB, LETMD1, GDAP1, ORC5, UFC1, RRP8, HSPD1, SLC17A9

Column: 13046_2024_2976_MOESM10_ESM.pdf-7-RIOK2
Genes (44): TRAP1, NOL6, MARS2, THYN1, RPS18, NFKBIB, MRRF, NXF1, KCNQ2, AIRIM, SNRPE, MTERF3, MRPS25, USF1, MAP2K3, BCCIP, HDDC2, MTARC1, MOGS, ACTR5, SYT7, PFAS, C1orf52, ZNG1E, E2F4, SFXN4, NOP2, DDX10, GCH1, NKRF, NEURL4, ARL14EP, MCCC1, GUF1, COA4, NOL10, C3orf62, ADAT2, ING5, DENND11, CIAO3, TMEM268, PNN, STX16

Column: 13046_2024_2976_MOESM10_ESM.pdf-8-CYB5D1
Genes (33): SPATA2, ZDHHC6, ZNF317, PNISR, MTIF2, PRCC, RBM25, QSOX2, SLC35E2B, CCNL1, GBA2, CNPY2, INTS10, EIF3I, ZNF384, OGT, ZNF251, VPS45, MAT2A, FASTKD5, PPP1R10, MCCC2, SLC5A6, ZMYND8, WDR75, MAP3K13, RAP1GAP2, RIOK1, SDHD, ZBTB35, ORC2, DDX31, NDUFS5

Column: 13046_2024_2976_MOESM10_ESM.pdf-9-Gene
Genes (9): IDS, ILK, DCAF6, DNAJC5, ARPC5, ZNF146, CALM1, SEPTIN9, GNB1

Column: 13046_2024_2976_MOESM10_ESM.pdf-10-PRMT2
Genes (46): RASA3, PCYT1A, DRAP1, SRD5A1, TRAM2, PITRM1, RHOC, TPGS2, C12orf75, SPSB1, MYORG, SHANK3, EIF4EBP1, FNBP1, OXSR1, MAP4, ZFYVE21, USP4, KCTD5, PRPSAP1, SHTN1, EZR, CD9, PLS3, NAGA, ATP6V1E1, MSN, SH3BP5L, TRIP10, CLIC1, INF2, WDR1, PREP, HERPUD2, NCK2, STXBP1, MAPKAPK3, KIF1C, SDC3, MAD1L1, ADD1, PKM, TUBB6, TMCC1, TPM3, RHEB

Column: 13046_2024_2976_MOESM10_ESM.pdf-11-GNAI2
Genes (46): FAABTP, TES, ITPR3, CHST7, CALM2, PACSIN2, PIMREG, MYO1D, ARPIN, MVP, CTSV, ARL6IP5, SUN1, BAIAP2, CPNE2, RAP1GDS1, MYL12A, MSANTD3, FAM3C, KLF6, GLUL, BCL2L1, GPC1, SYDE1, DNAJC22, TESMIN, TMEM87A, ANXA2, GSN, CYTH3, GNB5, BAIAP3, KLC1, CAV2, EMP3, PATJ, PIP4P2, RTN4, DMTN, CAST, RAC2, SKA2, ITGB5, PARVA, DBNL, PRRG4

Column: 13046_2024_2976_MOESM10_ESM.pdf-12-VGLL4
Genes (44): ARHGAP21, ZNF385A, TUBB4A, COL6A2, PPP1R26, PBX3, ADGRE5, UBXN2A, LRRC8A, PROSER2, PLEC, SLC66A3, CD99, GPR161, SHB, PLA2G15, FXYD5, COCH, PCTP, TMEM245, MPP1, C11orf68, PXDC1, RNF115, MXRA7, RAB11FIP5, MEAK7, NFIX, KRT8, MYADM, SMAD7, SKAP1, ABHD2, ENOX1, CTH, GAS2L1, SRPX, AIG1, TCP11L1, SLC35E4, LTBP2, TGFA, SPTBN1, HES2

Column: 13046_2024_2976_MOESM10_ESM.pdf-13-MYO18A
Genes (46): OSBPL10, SERPINB5, LASP1, KLC3, GLIS3, LATS2, PHTF1, SEC14L1, PIM1, ERBIN, ESPN, BCAR3, RRBP1, LMNA, RASA1, KNDC1, SLC44A3, SNX25, FLNA, PLEKHA6, SHANK2, TANC2, SRRM3, C1orf116, KIF13B, TPPP, ATL3, CTDSPL, ALS2, TRIM6, NES, SH3BP4, CHRD, ALDH3B1, MICALL1, GGACT, RIPK4, LIMCH1, LRRC37B, TTC7A, CMTM7, PMP22, NWD1, CDKN2B, NDRG1, CRIP1

Column: 13046_2024_2976_MOESM10_ESM.pdf-14-EBF4
Genes (46): LPCAT2, ENDOD1, RGMA, PTTG1IP, CSPG4, PAPSS2, IL17RD, CDKN2D, FGD1, AAMDC, FGFR3, KHDC1L, CFAP251, RGS14, ELL2, TIMP2, SRD5A3, GOLIM4, CCDC68, MLPH, TGFBR1, UBALD2, CLIC3, FHL1, LGALS1, S100A10, AMOTL2, PDGFC, ZNF185, CDC42BPA, UACA, OGFRL1, REEP1, TMEM107, AMDHD1, TUBA1A, CUL4B, L1CAM, KIF12, MYH9, LIMS2, PRKCA, ZNF680, SYNPO, COL12A1, COL13A1

Column: 13046_2024_2976_MOESM10_ESM.pdf-15-ARHGEF26
Genes (45): MAP2, CDC42EP3, ALCAM, STIM1, C1QL4, CAVIN3, ABCA3, LYPD6, ST6GALNAC2, TINCR, GLI2, CTNNAL1, PADI2, CNN3, TENT5C, ABLIM3, STING1, FKBP1B, CRIP2, ARL4D, OLFML2A, PDLIM2, HCFC1R1, SMARCA2, PLK2, HTR1D, RASSF2, ZFYVE28, SYNC, PTPRN2, PRICKLE1, ANTXR2, HR, CLCN1, KAT2B, POPDC1, TBC1D2, CLIP4, RASSF6, CD22, GAB2, STARD5, SH3TC2, GAS6, OLFML2B

Column: 13046_2024_2976_MOESM10_ESM.pdf-16-TMEM255B
Genes (42): TLN2, GPR176, CCNJL, SUSD4, DLK2, GRIK2, INHBB, NTN4, S100A2, ENC1, TAB3, GNG13, LYPD1, CST6, AFAP1L1, ST6GALNAC5, FBP1, RGS9, USH1G, TGFB1I1, MBNL3, YBX2, ROR1, EVI2B, ASAP2, ITGB4, CSF1R, CGB8, TMEM200A, NIBAN1, DENND2A, SERPINE1, TENM3, ECM1, HEG1, SLC9A9, NOS1AP, MCAM, MGLL, TIAM2, NEDD9, NKX3-2

Column: 13046_2024_2976_MOESM10_ESM.pdf-17-KRT86
Genes (15): TCN2, KRT81, PRSS23, CYP4F11, LCTL, CTSE, RUNX2, MAMDC2, COL15A1, CXCR3, WNT5B, CADM1, SERTAD4, EMILIN1, PI16

Column: 13046_2024_2976_MOESM11_ESM.pdf-0-Gene
Genes (15): CHRD, SAA2, NFATC4, ABITRAM, HTR1D, PDLIM2, RASSF2, CLIP4, SAA1, PILRA, EBF4, GSTM2, LTB, INHBB, SLC16A6

Column: 13046_2024_2976_MOESM12_ESM.pdf-0-Gene
Genes (39): SULF1, SMIM10, SAA2, EDAR, RNF148, TNFAIP6, H3C2, PLA2G4E, PLA2R1, SFTPD, LTA, KRT23, MARCHF1, ZNF606, S100A9, PDZRN3, AANAT, SPRR2A, AEBP1, CRABP1, DNAAF1, CIROZ, S100P, BNC2, CFTR, SPRR2E, CIITA, NRG1, LOX, COXFA4L3, PCDH12, PRKCB, PI3, PKNOX2, KY, GREM2, ALK, LRRC55, IL1B

Column: 13046_2024_2976_MOESM12_ESM.pdf-1-ADGRF1
Genes (43): SLPI, SACK1A, SFRP1, ROS1, PTPRB, LY6D, BMP5, TBX15, ZEB2, KCNQ5, SIRPB2, ABCA1, AMN, FGF2, ALDH3B2, UNC13A, SPATA6L, SBSN, GRIA3, XDH, CELF2, CYP3A5, NCR3LG1, CARD9, BASP1, CASP1, RUNX1T1, PILRA, ELMO1, ABCA12, POU2F2, KLHDC7B, KLRC3, KLRC2, COL3A1, DDR2, CPAMD8, NOVA1, C2, ASB2, DMD, CXCL8, CSGALNACT1

Column: 13046_2024_2976_MOESM12_ESM.pdf-2-SNORA9
Genes (39): IL17C, GRIN2C, TCF4, EBLN2, TNFSF14, SFRP2, SLC16A6, TRIM22, CDSN, MMP2, FHDC1, IL23A, NKX1-2, EPS8L3, HAL, TMPRSS13, RASD1, AZGP1, KCNK12, TNFAIP3, SGK1, HLA-DPA1, C3, NCKAP1L, TRPS1, TERT, TAPBPL, FST, C1QTNF1, GPR158, CXCL14, IL32, MEIOSIN, FILIP1L, IRF2, POF1B, ADGRV1, AKT3, GPR35

Column: 13046_2024_2976_MOESM12_ESM.pdf-3-NAV3
Genes (39): MARCHF3, DNAH5, BACH1, GALNT14, EBF1, MAFB, NPHS1, SEMA6A, TGFBR3, ALOX5, DIAPH2, DDX60L, CEBPD, DUSP16, KANSL1L, EXT1, CYP27B1, FN1, ELK3, BSN, RAD54L2, ICOSLG, DDI2, SLC43A2, PRKACB, NR4A2, FCGBP, FTH1, NCOA7, RBBP8NL, OGDHL, NECTIN4, SLCO3A1, AHCYL2, MT1X, ITGA2, FOXP1, ICAM1, QKI

Column: 13046_2024_2976_MOESM12_ESM.pdf-4-DTNA
Genes (43): SLC9A5, VDR, KSR1, DSE, SORBS1, GRHL1, ASXL2, LYRM1, SNX13, CXCL16, MCOLN2, MREG, TASOR2, SESTD1, GRAMD2A, DDN, SEMA3C, PIAS1, RRAD, SLC39A8, CD82, IGSF9, BRSK2, EFNA1, DOC2B, RC3H2, MFSD2A, LRRC8B, HYAL1, DRC10, AREG, CRACR2A, SLC16A9, RFX7, KLHL15, CSTB, PSD3, KCNC4, EMSY, MAP3K20, TARBP1, OR51B4, PLAUR

Column: 13046_2024_2976_MOESM12_ESM.pdf-5-MSI2
Genes (44): SLCO4A1, MT2A, IPO11, RELL2, SYT1, FAT1, OSMR, SLC7A2, BBC3, TNS3, GFPT2, RALGAPA1, CDC42EP2, APOO, ZNF8, ZNF468, PON2, PPP4R2, ETV3, IL1RAP, DUSP2, PUS1, SACK1G, CHD7, DMXL2, AHI1, TP53, FHIP1A, MR1, PLXNB1, PDZD8, KLHL18, ZNF800, RBMXL1, FA2H, ENGASE, DDHD1, WNK2, ACO1, SLC25A37, ANKRD17, HLA-DRB1, EPHB2, SULF2

Column: 13046_2024_2976_MOESM12_ESM.pdf-6-SLC4A7
Genes (42): HS6ST2, APOBEC3C, DNAAF2, ABLIM1, LRP6, PLPP6, BID, ZFC3H1, MTCL2, PRDM15, TRAF3IP2, TMEM164, SLC8B1, CYLD, PCCA, MBNL1, MOCOS, ZNF91, GPATCH2L, TRMT44, APOBEC3F, IFNAR2, ARHGAP26, POLR3B, SNAPC4, NALF2, ZNF281, NUP155, SDC4, SPINT1, PALB2, MYCBP2, ABITRAM, GTF3C4, TOMM40L, SUSD6, ZFP36L2, WIPF3, SLC2A6, DDX21, FAM135A, GCH1

Column: 13046_2024_2976_MOESM12_ESM.pdf-7-TXLNG
Genes (43): MPZL2, USP42, AHCTF1, ZNF827, WDR90, QTMAN, PNKD, CSNK1A1, TMEM39A, SBK1, XXYLT1, SPTBN2, DHX34, XPO4, TRIM36, XBP1, EPC2, TRIB1, SCO2, ICE1, ZFAND4, WDR12, CEBPZ, WDR43, PRMT9, GDAP1, PRKDC, NKX3-1, CAPN15, PROCR, CPNE7, DPH2, PLEKHH1, PSME4, STEAP3, HPS5, PDPR, B4GALNT3, MAP2K3, RAI14, TRAF3, RMND5A, CHST11

Column: 13046_2024_2976_MOESM12_ESM.pdf-8-SEC23IP
Genes (45): GUF1, TMEM125, KCNQ2, SLC18B1, METTL8, SLC25A12, KAZN, NINJ1, LRPPRC, NOL6, ORC5, SLC25A32, DNAJC16, USP6NL, SLC31A1, PTGES2, NOL11, BAZ1A, POLR3H, CIPC, PUM1, ZNF286A, DDX3X, PALD1, OAT, ABCA2, SUPV3L1, E2F4, PTP4A2, ERCC6L2, TBC1D30, TGS1, SIM2, CYB5D1, NEURL4, PTPRK, DENND11, TEX10, NSMAF, HEATR1, KIAA1143, TAF4B, HMGCS1, KLHL20, IARS1

Column: 13046_2024_2976_MOESM12_ESM.pdf-9-RPS6KA3
Genes (46): POP1, TGIF1, LETM1, THUMPD1, ZNF335, PPAT, PRR14L, C6orf120, DNM1L, NFE2L2, FBXL18, MRPL30, ZNF142, WRAP73, NAA15, DENND2D, RIOK1, TRMT10C, GTF2I, CNOT1, RPS6KB1, PLXNA1, ATP6V1C1, NKRF, NAT9, CC2D2A, CLDN12, RNASEH1, RRP1B, IFT57, DNAJC2, EML4, NFYA, PCCB, ISG20L2, CMTM4, SNRNP200, ARRB1, XPOT, TPR, PDCD11, SQSTM1, NOP14, SRC, FAM120A, MAK16

Column: 13046_2024_2976_MOESM12_ESM.pdf-10-FAM98A
Genes (46): EIF3E, MAML1, IDH3A, PPRC1, CLUH, PRRC2C, ESF1, MCCC2, NUP153, KHDC4, PPP6R2, ZNF207, BLTP2, CDK12, KDM2B, MTREX, PRPF38A, FADS1, DENND5A, RIOX2, TRRAP, NECTIN1, ACACA, MED12, NUP98, HSPA4, GCN1, WDR75, RABEP1, TTF2, QSOX2, RPL7L1, PRMT5, EP400, TOP1, AEN, NOA1, PRPF38B, INTS10, DEPDC5, PFKM, NOLC1, RFT1, ZNF384, TRMT5, DHX30

Column: 13046_2024_2976_MOESM12_ESM.pdf-11-NEK9
Genes (42): TRAF7, YTHDF2, PRPF8, KPNA6, PIEZO1, CAD, LARS1, CPSF2, TCERG1, NUDT16, VHL, COX15, PMPCB, TSR1, SENP6, SPEN, NSD1, ADCY3, XRCC5, GBA2, ORC2, POLR3A, GNL2, SLC7A6, BCLAF1, DCUN1D5, MOGS, ELOA, ADGRL1, SEC16A, INTS1, MED1, CACTIN, ZNF146, LARP1, ANAPC5, MTIF2, SRCAP, EIF2A, ETF1, TMEM120B, SLC41A1

Column: 13046_2024_2976_MOESM12_ESM.pdf-12-Gene
Genes (46): REEP5, SUN2, TIPRL, CRAT, PALM, NAGA, CALCOCO2, DEF6, TOX2, ABRACL, IDH1, ATP6V1G1, APLP1, EID1, CALM1, ATP6V1E1, GOLGA2, PPP1R37, PAQR4, MAFK, CBLC, SYPL1, PLCD3, DMTN, ARPC5, PCMT1, SBDS, SLC35D2, ATP6AP2, KBTBD2, SNX7, KIF1C, PSMC2, HTATIP2, TMEM14C, ZFYVE21, MICU1, TBL2, TRIM35, RHEB, NCK2, COPS8, TCIRG1, SUMF1, SUN1, DSTN

Column: 13046_2024_2976_MOESM12_ESM.pdf-13-GPR161
Genes (45): CETN2, ISCA2, GDI1, MAD2L1BP, PLPP2, TRIOBP, LASP1, CTSZ, H3-3B, CORO1C, ETV5, CCNH, POR, COL6A1, OS9, GNAI2, GSN, ABHD12, IQGAP3, TPM4, PREP, FUNDC1, MVP, SPATS2L, RHOC, CDK2, HABP4, FHL3, SPRYD7, SRD5A1, STYXL1, GSDMD, GHDC, PHF1, VGLL4, KIFBP, DERA, ATP6AP1, TES, MIDN, HEBP1, BNIP3, FAAH, MELK, SLC50A1

Column: 13046_2024_2976_MOESM12_ESM.pdf-14-AIG1
Genes (46): PCTP, WSB1, CERCAM, PTGR1, DCK, GLIPR2, MIF4GD, ARL6IP1, ARHGDIA, SCOC, MAP3K3, FBXO2, CCDC9, PHF13, TLE5, S100PBP, TMEM134, FAM3C, IFRD1, LMF2, ZDHHC12, CCDC92, SHARPIN, ARL6IP5, CALM2, CAV2, SYNPO, DOK1, HSF2, UNC93B1, ANKRD9, CPNE2, GAS2L1, ADGRE5, TNFRSF12A, TMEM87A, PLEKHA2, ZFP36, IFT25, NXN, MXRA7, DCBLD2, TNNT1, CSPG4, NT5C, EHD2

Column: 13046_2024_2976_MOESM12_ESM.pdf-15-GLUL
Genes (46): CTDSPL, OSBPL10, TRIP10, HES2, H1-0, MYADM, RASSF1, SPSB1, MYH9, CRLF1, IFI27L2, H1-10, DNAJB6, BAIAP2, CD9, CAPNS1, ALS2, SYTL1, RASSF7, CNN3, IFT38, SORBS3, CNEP1R1, CRYZ, ITPKB, C11orf68, CYTH2, ZFYVE1, WDR54, TM2D2, CLK1, ACTN4, FN3KRP, ANXA2, ZNF185, TMEM120A, LNPK, PLP2, MACF1, GGT7, CTSV, MSANTD3, HOXA10, SMYD3, FAM89B, MELTF

Column: 13046_2024_2976_MOESM12_ESM.pdf-16-FADD
Genes (46): CALB2, ZNF365, GPC4, FRS3, EMP3, DLX4, ROGDI, REEP1, RASSF4, ZNF250, PIMREG, LMNA, LZTS1, SOX9, CCDC88B, GET1, LMBRD1, OLFML2A, PRKAG2, POLD4, KATNAL1, MROH6, AMOTL2, INSIG2, RGS3, ING1, TCF7, EBF4, ZNRF2, SLC25A4, RBCK1, PRDX5, C4orf33, PECR, ENDOD1, IRF9, MACIR, ALDH3B1, CEP55, DRAP1, FUT8, HAUS8, CENPU, UBXN2A, LATS2, KALRN

Column: 13046_2024_2976_MOESM12_ESM.pdf-17-HOXC6
Genes (46): RIPK4, TNS2, ACAP3, MFGE8, SAP30, PRR7, PLA2G15, RAD54L, PMP22, TMEM65, HES1, ZNF385A, MAP3K14, RAB20, CUL4B, CASP6, CRIP1, SHISA4, TAB3, RGS14, STK17A, LSR, MSLN, ENO2, FXYD5, RAMP1, HOXB7, PPDPF, ARC, EFNA2, CCDC85B, STMN1, NPC2, SEPTIN4, HOXB5, FLOT1, KNDC1, PTTG1IP, NES, PAAF1, FSCN1, IER5L, SRD5A3, CTNNAL1, NUCB2, ANXA1

Column: 13046_2024_2976_MOESM12_ESM.pdf-18-SLCO1B3
Genes (43): GATA2, CYB5R2, UBASH3B, DBP, AXL, C11orf71, PLK2, CACFD1, CRIP2, MOK, TNFSF12, MXD3, KLF2, CDC42EP3, STIM1, NKX6-1, LHX6, LIPE, HTR1D, ADM, C8orf58, ASAP2, LAMB1, COL13A1, STING1, DCAF4, REEP3, LOXL2, CHRD, ABLIM3, DUSP23, CDH15, ULBP2, SARDH, HEXIM2, TLE6, ALCAM, PRICKLE1, RNF122, ADAMTS14, WWC3, WNT6, TMEM59L

Column: 13046_2024_2976_MOESM12_ESM.pdf-19-CLIC3
Genes (43): FNDC4, ESAM, CD22, TLN2, CLIP4, PLCB2, ADSS1, GLT8D2, MALL, MEF2C, CDKN2C, F10, CYP26B1, FBXO32, S100A10, ST6GALNAC5, PDLIM2, SP5, ST6GALNAC2, ATP8B3, RNASE4, ANKRD37, MBNL3, PADI2, SACK1E, PRIMA1, TUBB4A, ITGB4, ZFYVE28, GCA, PTPRN2, SAMD11, UBALD2, FOLR1, OTUD1, TENM3, ETS1, PPM1K, MAP2, MPND, TBX3, ADAMTS17, NKX2-8

Column: 13046_2024_2976_MOESM12_ESM.pdf-20-FOXD1
Genes (42): GNG13, HSD11B1L, FBP1, CD24, NPIPA5, KCNIP3, ZFP30, REEP2, LYPD1, HEG1, GPR162, SESN3, MMP28, ENC1, FRY, EFNA5, SMPD1, SHC2, EVI2B, SNAI2, ENTREP1, PHYHIP, DLK2, POPDC1, HMCN1, GPR176, STRA6, RGS9, ARL4C, LCAT, B3GALT4, CYP4F11, INHBB, MAP3K15, WNT16, KHDRBS3, ALPP, MAP1B, SP110, ART5, AAMDC, CCN2

Column: 13046_2024_2976_MOESM12_ESM.pdf-21-PKIB
Genes (32): FEZF1, ASCL5, KRT81, TGFBI, KIAA1549L, CXCR3, PTHLH, FOXS1, KRT9, SERTAD4, TBC1D3F, PADI1, RPH3A, ACTA1, GRIK2, CDK15, SIX2, GPER1, SLC38A5, OVOL2, GNRH1, SLCO2A1, HPD, PI16, GUCY2D, PIR, LCTL, CBR3, YBX2, KRT86, ID3, CGB2
